Paper: PMC7541004
Gene lists read by software from the paper's tables and supplementary files (Rummagene). Names were converted to human gene symbols, whatever the organism studied; row order is not kept.

Column: CAS-111-3902-s009.xlsx-Sheet1-Table_S2_Summary_of_mutations_and_copy_number_alterations_in_all_gliomas
Caption: classification system. The clinical data for each case are listed in Table S1. Table **S2**  Table S2  Click here for additional data file
Genes (26): ATRX, PDGFRA, JAK1, AKT2, RB1, FUBP1, CCND1, ATM, CDK4, CDK12, NF1, TP53, H3-3A, FGFR1, IDH1, CIC, JAK3, CDK6, BRAF, MAP2K4, IDH2, MTOR, PTEN, EGFR, ACVR1, MDM2
